Source: Rummagene, which extracts columns of genes from supplementary tables. Genes are given as human symbols even where the study used another organism, and not in the table's order.

Genes (8): TPM1 TNNT2 MYL2 MYL3 TNNI3 MYH7 ACTC1 MYBPC3
Column: jcarm-25-399.nxml-Table_1-Pathogenic_genes

Paper: PMC11142653
